Paper: PMC5341858
Gene lists read by software from the paper's tables and supplementary files (Rummagene). Names were converted to human gene symbols, whatever the organism studied; row order is not kept.

Column: oncotarget-07-67071-s002.docx-0-Target
Caption: fixed concentration of MTI-31 (1000 nM) yielded mostly no or weak binding (Figure 1B, **Supplementary Table S1**)
Genes (39): ACVR1B, ALK, AURKB, BMPR2, BRAF, BTK, CDK16, CDK2, CDK9, CHEK1, CHUK, CSNK1D, DCLK1, FGFR3, GSK3B, IKBKB, MAP2K1, MAP2K2, MAPK8, MAPKAPK2, MARK3, MKNK1, NTRK1, NUAK2, PDGFRA, PIM2, PLK1, PLK3, PLK4, PRKCE, PTK2, RAF1, RIOK2, ROCK2, SRPK3, STK32C, TGFBR1, ULK2, ZAP70

Column: oncotarget-07-67071-s002.docx-0-Target_1
Caption: fixed concentration of MTI-31 (1000 nM) yielded mostly no or weak binding (Figure 1B, **Supplementary Table S1**)
Genes (42): AKT1, AKT2, AURKA, AXL, CDK3, CDK7, COQ8A, CSF1R, CSNK1G2, DYRK1B, EGFR, EPHA2, ERBB2, ERBB4, FGFR2, FLT3, IGF1R, INSR, KDR, KIT, MAP3K4, MAP3K9, MAPK10, MAPK3, MAPK9, MET, MKNK2, PAK1, PAK2, PAK4, PDGFRB, PDPK1, PIK3C2B, PIK3CA, PIK3CG, PIM1, PIM3, RET, SRC, STK11, TEK, TSSK1B
